Paper: PMC11610932
Gene lists read by software from the paper's tables and supplementary files (Rummagene). Names were converted to human gene symbols, whatever the organism studied; row order is not kept.

Column: Supplemental_Table_S1.xlsx-TT_seq_withFC-geneID
Genes (1667): AARSD1, ABCA1, ABCA2, ABCA5, ABCB9, ABCC3, ABCC4, ABCD1, ABCF2-H2BK1, ABCG1, ABHD4, ABITRAM, ABLIM2, ABLIM3, ABTB1, ACAD8, ACOT1, ACSF2, ACSL1, ACSS2, ACTRT3, ACVR2B, ADA, ADAT1, ADAT2, ADD3, ADGRE5, ADGRG6, ADHFE1, ADIRF, ADISSP, ADM, ADO, ADORA2B, ADPRM, AEN, AFF1, AFG2B, AGK, AGO4, AHNAK2, AIM2, AIMP2, AIRIM, AJAP1, AKAP1, ALDH3B1, ALDH8A1, ALG1, ALG3, ALKBH2, ALKBH4, AMD1, AMER1, AMIGO2, AMMECR1L, AMPD2, AMPD3, ANGEL1, ANGPTL4, ANKK1, ANKMY2, ANKRD16, ANKRD28, ANKRD33B, ANKRD37, ANKRD40, ANKRD50, ANKS3, ANXA11, AP4B1, AP5B1, APAF1, APOBEC3B, APOBEC3F, APOLD1, APRT, AREG, ARFGAP3, ARHGAP12, ARHGAP24, ARHGAP26, ARHGAP32, ARHGEF2, ARHGEF28, ARHGEF3, ARHGEF37, ARID3A, ARID4A, ARID5A, ARID5B, ARL14, ARL4C, ARL4D, ARMC6, ARNT, ARPC5L, ARRDC3, ARRDC4, ARSJ, ASAP3, ASB1, ASB13, ASTE1, ATAD3B, ATF2, ATF3, ATG16L1, ATMIN, ATOSA, ATOSB, ATOX1, ATP1B1, ATP2B4, ATP5F1E, ATP5MC1, ATP5MK, ATP6V0A2, ATP6V0B, ATP9A, ATRIP, ATXN1, AVIL, AVPI1, AXL, B3GALT6, B3GAT3, B3GNT5, B4GALT2, B9D1, BACH1, BACH2, BAG1, BASP1, BAZ2B, BBS12, BCAM, BCAR3, BCL2, BCL3, BCL6, BCOR, BCORL1, BCS1L, BDKRB2, BEND3, BET1L, BHLHE41, BICDL1, BICRAL, BIK, BIRC2, BIRC3, BLOC1S3, BMF, BMP2, BMP4, BNIP3L, BOD1, BOP1, BRD2, BRD3, BRF2, BRIX1, BRWD3, BTBD19, BTG1, BTN2A2, BYSL, C11orf24, C15orf40, C17orf107, C17orf58, C19orf44, C1QBP, C1R, C1RL, C1S, C1orf116, C1orf174, C1orf216, C2CD2L, C2orf68, C2orf69, C5orf22, C8G, C8orf33, CAB39, CABLES2, CABYR, CACNB1, CAGE1, CALML4, CAMK1D, CAMKK1, CARD14, CASP9, CASZ1, CAVIN2, CBFA2T2, CBLL1, CBX7, CCDC102A, CCDC120, CCDC136, CCDC137, CCDC146, CCDC17, CCDC50, CCDC68, CCDC71, CCDC78, CCDC80, CCDC86, CCDC88C, CCN2, CCNB1IP1, CCND1, CCNE1, CCNG2, CCNQ, CD109, CD14, CD55, CD7, CD82, CDA, CDADC1, CDC20, CDC25A, CDC25C, CDC42BPG, CDC42EP2, CDC42SE1, CDCA3, CDCA5, CDCA7, CDCP1, CDK18, CDK19, CDK5R1, CDKL1, CDKN1A, CDPF1, CDR2, CDR2L, CEBPG, CELSR2, CELSR3, CEMIP, CENPB, CENPM, CENPS, CENPV, CEP68, CEP76, CEP85, CEP89, CHAC1, CHAC2, CHADL, CHAMP1, CHCHD4, CHD2, CHKA, CHMP1B, CHPF2, CHST12, CHST15, CHUK, CIAO1, CIC, CIMAP1B, CISH, CLBA1, CLDN1, CLEC2B, CLIC4, CLMB, CLMN, CLN5, CLSTN3, CLUH, CMTR2, CNBP, CNEP1R1, CNKSR3, CNOT6L, COA4, COA7, COL16A1, COL17A1, COL27A1, COL7A1, COL8A1, COMMD2, COMMD6, COPRS, COQ6, COQ8A, CORO6, COX18, CPA4, CPEB3, CPNE7, CREB5, CREBRF, CREG1, CROT, CSF1, CSF2, CSF3, CSKMT, CSPG5, CSRP1, CTDSP2, CTNNAL1, CTPS1, CTSC, CTU1, CUL4B, CXADR, CXCL8, CXorf38, CYB561D1, CYB5D1, CYBRD1, CYP1B1, CYP20A1, CYP4V2, DAAM1, DAPK1, DBP, DCAF6, DCLRE1B, DCTPP1, DDX20, DDX21, DDX28, DDX31, DDX51, DDX55, DENND2B, DENND3, DEPDC7, DEPP1, DESI1, DEXI, DFFB, DGCR6L, DHODH, DHRS3, DHX33, DHX34, DHX37, DIMT1, DKC1, DKK3, DLG3, DLG4, DLGAP4, DLK2, DLX2, DMAC1, DNAAF2, DNAAF9, DNAJB9, DNAJC30, DNMT3A, DOHH, DOK7, DOLK, DOLPP1, DPAGT1, DPH2, DPH3, DPH5, DPM2, DPM3, DRAM1, DSC2, DSE, DST, DUS1L, DUSP1, DUSP10, DUSP12, DUSP16, DUSP2, DUSP23, DUSP5, DUSP6, DUSP7, DYNLL1, DYNLT2B, DYNLT4, DYRK2, EDN1, EDN2, EEF1AKMT4, EEF2KMT, EEPD1, EFNA1, EFNB2, EGLN3, EGR1, EHBP1L1, EHF, EID3, EIF2B2, EIF2B3, EIF3C, EIF4A2, EIF4E3, EIF5A2, EIF6, ELAC1, ELAC2, ELAPOR2, ELF3, ELK3, ELOA, ELOF1, ELOVL1, EMC9, ENC1, ENDOD1, ENDOG, ENGASE, EPB41L1, EPC1, EPHA2, EPHB2, EPHB3, EPHX3, EPPK1, EPS8, ERBB3, ERBIN, ERRFI1, ERVK3-1, ERVMER34-1, ETS2, ETV3, EVPL, EXOSC2, EXOSC4, EXT1, EZH1, F2R, F2RL1, F3, FAAP100, FABP5, FADD, FAHD2A, FAM110C, FAM174C, FAM178B, FAM209A, FAM20C, FAM219B, FAM229A, FAM24B, FAM86B1, FAM86B2, FAM89B, FANCF, FAP, FASTK, FASTKD3, FASTKD4, FAT4, FBLN1, FBXL14, FBXL19, FBXL20, FBXL6, FBXO10, FBXO16, FBXO32, FBXO45, FBXO5, FBXW9, FCHSD1, FDXACB1, FEM1A, FERMT2, FES, FGD4, FGFBP1, FGFR3, FHDC1, FHL2, FHL3, FIGNL1, FITM2, FJX1, FKBP4, FKBP5, FKRP, FLAD1, FLOT1, FLOT2, FLRT2, FN1, FNBP1, FOS, FOSB, FOSL1, FOSL2, FOXE1, FOXN3, FOXO3, FOXP1, FOXQ1, FRAT1, FRAT2, FRK, FRS3, FUCA1, FUT1, FXN, FYB1, FYTTD1, FZD4, GAB1, GABARAPL1, GABPB1, GADD45A, GALT, GANC, GAR1, GARIN1A, GAS2L1, GATA6, GATAD2B, GCAT, GCDH, GCSH, GDPD5, GEMIN2, GEMIN4, GEMIN5, GEMIN6, GFPT2, GID4, GIGYF1, GJA1, GJB2, GLIPR1, GLUL, GM2A, GMFB, GNB1L, GNB5, GNL3, GNRH2, GOLGB1, GPAA1, GPATCH4, GPBAR1, GPNMB, GPR3, GPS1, GRAMD1C, GRAMD2B, GRB7, GRHL1, GRPEL1, GRPEL2, GRWD1, GSDMC, GSE1, GSKIP, GTF2IRD1, GTPBP3, GYG1, H1-0, H2AX, H6PD, HAPLN3, HAUS7, HBP1, HCAR2, HCAR3, HCFC2, HCLS1, HDAC5, HDAC9, HDDC3, HEATR1, HEATR3, HECA, HEG1, HELB, HEMK2, HEPHL1, HERPUD1, HES1, HES2, HES4, HGH1, HIC1, HIC2, HIP1, HIVEP2, HK2, HMBS, HMGCS1, HOMER3, HOXA5, HOXC13, HPCAL1, HPDL, HRCT1, HS3ST3B1, HSD17B11, HSPA12A, HSPA8, HSPD1, HSPG2, HSPH1, HTD2, HTR7, HYAL1, HYAL2, ICAM1, ID1, ID2, ID3, IER3, IER5, IFFO2, IFIT2, IFITM10, IFNLR1, IFRD2, IFT140, IGF1R, IGF2BP3, IKBKE, IL12A, IL1A, IL1B, IL1R1, IL1RN, IL20, IL20RA, IL20RB, IL22RA1, IL24, IL31RA, IL6R, IMP3, IMP4, INAFM2, INAVA, ING4, INHBA, INSIG1, INSR, INTS15, INTS5, IPMK, IPO13, IQCC, IQSEC1, IRAK2, IRF1, IRF2, IRF2BPL, IRF6, IRF9, IRS1, ISG20L2, ITGA2, ITGA2B, ITGB4, ITGB6, ITGB8, ITPA, ITPKB, JADE1, JADE2, JAG2, JAGN1, JAZF1, JDP2, JMJD4, JMJD6, JMY, JUN, JUNB, JUND, KANK1, KANK2, KATNAL1, KATNB1, KAZN, KBTBD6, KBTBD8, KCNAB2, KCNJ15, KCNK5, KCNK6, KCNN4, KCTD11, KCTD12, KCTD13, KCTD15, KCTD6, KDM3A, KDM5B, KDM7A, KDM8, KIAA1217, KIAA1549, KIF13B, KIF17, KIF20A, KIF9, KIFAP3, KITLG, KLC4, KLF11, KLF13, KLF16, KLF3, KLF4, KLHDC4, KLHDC8B, KLHL11, KLHL18, KLHL24, KLHL29, KLHL5, KNOP1, KRABD2, KREMEN1, KRT15, KRT17, KRT6A, KRT80, KTI12, KYAT1, KYNU, L3HYPDH, LAMB3, LAMC2, LANCL2, LASP1NB, LCAT, LETM1, LETM2, LFNG, LGALS8, LGALSL, LGR4, LIAT1, LIG4, LIPG, LMTK3, LOC122455342, LOXL2, LPCAT4, LPIN1, LPXN, LRATD2, LRFN4, LRIG3, LRP1, LRP10, LRRC14, LRRC20, LRRC47, LRRC7, LRRCC1, LRRN4CL, LSM10, LSM11, LSM14A, LTB4R2, LTBP2, LTBP4, LTO1, LTV1, LYAR, LYSMD4, MACIR, MACO1, MAFF, MAFK, MAGI1, MAK16, MALSU1, MAML2, MANBA, MAOA, MAP2, MAP2K5, MAP3K14, MAP3K3, MAP3K5, MAP3K8, MAP3K9, MARF1, MARS2, MAST4, MB21D2, MBLAC2, MBNL2, MBOAT1, MCAT, MEAK7, MED7, MED9, MEGF6, MEIS1, MELTF, MET, METRN, METTL1, METTL13, METTL3, MFHAS1, MGAT1, MGAT2, MICAL2, MIDN, MIEF1, MIIP, MLX, MMD, MOB3A, MOCS3, MON1A, MPV17L2, MRFAP1L2, MRGBP, MRM2, MRPL12, MRPL17, MRPL33, MRPL35, MRPL36, MRPL50, MRPL52, MRPL55, MRPS12, MRPS17, MRPS2, MRPS25, MRPS34, MRTO4, MSANTD3, MSMO1, MSTO1, MSX2, MT1E, MT1F, MT1X, MT2A, MTERF3, MTFMT, MTHFD2L, MTMR11, MTO1, MTRR, MTURN, MTUS1, MXD1, MXD3, MXD4, MYBBP1A, MYC, MYLIP, MYLK, MYLK2, MYO6, N4BP3, NAF1, NAMPT, NARS2, NAT9, NAV2, NBEAL1, NBR1, NCBP2AS2, NCDN, NCOA3, NCOA7, NDUFAF4, NDUFAF8, NDUFB1, NEDD4, NEDD9, NEK6, NET1, NEURL4, NFKB2, NFKBIA, NFKBIZ, NFYA, NGFR, NGRN, NHSL3, NIFK, NINJ1, NIP7, NIPAL1, NIPAL3, NIT1, NKD1, NLE1, NLGN2, NMD3, NMRK1, NOAZFP, NOB1, NOC3L, NOCT, NOG, NOL6, NOM1, NOP16, NOP2, NOP56, NOPCHAP1, NPC1, NPC2, NPM3, NR1D2, NR2C2, NR4A1, NRARP, NRCAM, NRG1, NRP1, NSUN5, NT5C, NT5DC3, NTAQ1, NTMT1, NUAK1, NUAK2, NUMB, NXT1, OBSL1, OLFML2A, OLFML3, OLR1, OPTN, ORAI3, OSBPL9, OSGEP, OTUD3, OVOL1, OXLD1, OXSM, P4HA1, PACC1, PACRGL, PAG1, PAIP2, PAK1IP1, PAM, PAPLN, PARD6B, PARP14, PAWR, PAXX, PBXIP1, PCDH1, PCDH7, PCMTD1, PCSK7, PDCD11, PDCD2, PDCD2L, PDCD4, PDF, PDGFB, PDGFC, PDLIM5, PDP2, PDPN, PDRG1, PDSS1, PDXP, PEA15, PEDS1-UBE2V1, PEMT, PER1, PET117, PEX12, PEX39, PEX5, PFAS, PFKFB4, PGAM5, PGBD2, PGM2L1, PGP, PHF13, PHF21A, PHLDA2, PHLDA3, PHLDB1, PHYHD1, PIF1, PIGH, PIGM, PIK3C2B, PIK3IP1, PINX1, PITHD1, PITPNM2, PITPNM3, PITX1, PJA2, PKN3, PLAC8, PLAU, PLAUR, PLCXD2, PLD6, PLEKHA5, PLEKHF1, PLEKHG2, PLEKHG6, PLEKHH3, PLIN3, PLOD2, PML, PMM2, PNLIPRP3, PNO1, PNPLA8, PNPO, PNPT1, PNRC1, POFUT2, POGK, POLR1B, POLR1C, POLR1E, POLR1G, POLR2D, POLR3D, POLR3H, POLR3K, POMP, POP1, POP4, POP5, POP7, PPAN, PPARA, PPARGC1B, PPAT, PPFIA4, PPID, PPIF, PPIH, PPL, PPM1A, PPM1J, PPP1R3B, PPP1R3D, PPRC1, PRDM1, PRELID1, PRELID3A, PRKAB1, PRMT3, PRMT6, PROCA1, PRPF4, PRPSAP1, PRR15, PRR5, PSCA, PSIP1, PSMG3, PSMG4, PSRC1, PSTK, PTCD1, PTCH1, PTCH2, PTGER4, PTGS2, PTK2, PTK2B, PTPN14, PTPN21, PTPN6, PTPRJ, PTPRR, PTRH1, PTRH2, PUM3, PURB, PUS1, PUS3, PUSL1, PVR, PXDC1, PXK, PYCR2, PYURF, QDPR, QSOX2, QTMAN, QTRT1, QTRT2, R3HCC1, RAB11FIP1, RAB20, RAB24, RAB3IL1, RABEPK, RADX, RAET1G, RALGPS2, RANGRF, RAPGEF5, RAPH1, RARG, RASL10B, RASSF5, RB1CC1, RBCK1, RBIS, RBM38, RBM45, RCL1, RDX, REC8, REL, RELB, REPS2, REXO4, RFX2, RGCC, RGS16, RHBDD2, RHOB, RHOBTB3, RHOD, RHOV, RICTOR, RIOK1, RIOK2, RIOK3, RIOX1, RIOX2, RIPK4, RLIG1, RMDN3, RNASEH1, RNF103, RNF144B, RNF207, RNF213, RNF217, RNF25, RNF44, ROBO1, ROR1, RPIA, RPL12, RPL22L1, RPLP2, RPP38, RPP40, RPS21, RPS29, RPS6KA5, RPUSD1, RPUSD2, RRP1, RRP12, RRP7A, RRP8, RRP9, RRS1, RSAD1, RSF1, RSU1, RTN4RL1, RUNX2, RUVBL1, RWDD2B, RWDD4, RXYLT1, S100A14, S100A2, S100A3, S100A4, SAA2, SAC3D1, SACS, SAMD1, SAMD4A, SAMD9, SAPCD2, SAV1, SAXO2, SBF2, SCFD2, SCNN1A, SCO2, SCPEP1, SDCBP, SDHAF1, SDR16C5, SEC14L2, SECTM1, SEL1L3, SELENOS, SEMA3C, SEMA4D, SEMA6C, SEMA7A, SENP7, SEPTIN10, SERPINB1, SERPINB2, SERPINB8, SERPINH1, SERTAD1, SETD6, SETMAR, SFN, SFR1, SFXN2, SFXN4, SH2D5, SH3KBP1, SH3PXD2B, SH3RF2, SH3TC1, SH3TC2, SHMT2, SHROOM3, SIDT2, SIGMAR1, SIN3A, SINHCAF, SIPA1L2, SIRAL1, SIX4, SKAP2, SKIC8, SKIL, SLC15A4, SLC16A5, SLC1A3, SLC1A4, SLC20A1, SLC20A2, SLC22A13, SLC22A14, SLC22A23, SLC25A15, SLC25A19, SLC25A22, SLC25A25, SLC25A32, SLC25A33, SLC25A34, SLC27A1, SLC29A1, SLC29A3, SLC30A1, SLC33A2, SLC35B2, SLC35E2B, SLC39A10, SLC39A11, SLC39A3, SLC3A2, SLC43A3, SLC48A1, SLC52A2, SLC5A6, SLC6A11, SLC9D1, SLCO2A1, SLFN5, SLIT2, SLX9, SMAD3, SMAD6, SMARCA2, SMIM12, SMIM3, SMTN, SMYD5, SNAPC4, SNU13, SNX10, SNX21, SNX30, SNX9, SOCS2, SOCS3, SOS2, SOWAHC, SOX12, SOX13, SOX4, SOX7, SP1, SPAG1, SPATA2, SPATA33, SPATS2L, SPECC1, SPHK1, SPHK2, SPMIP1, SPOUT1, SPR, SPRY4, SPRYD4, SPTLC3, SRC, SRGAP2, SRM, SRPK2, SRSF7, SRXN1, ST3GAL1, ST3GAL2, ST3GAL4, ST3GAL5, STAG2, STARD9, STING1, STK17A, STK32C, STK40, STOML1, STON1, STPG1, STRIP2, STRN, STUB1, SURF2, SURF6, SWAP70, SWT1, SYDE2, SYNE3, SYTL1, TAB3, TADA2B, TAF1D, TBC1D15, TBC1D23, TBC1D8, TBC1D9, TBCCD1, TBL1XR1, TBL2, TBXAS1, TCAF1, TCAF2, TCEA3, TCEAL4, TCF7L2, TCHP, TCP11L2, TDG, TEAD3, TEKTIP1, TENT5A, TENT5B, TERT, TESK2, TEX54, TFDP2, TGDS, TGFA, THAP10, THBD, THEM6, THG1L, THRA, TIGAR, TIGD6, TIMCC, TIMM10, TIMM22, TIMM23B, TIMM50, TIMM8A, TIMM9, TIMP2, TINAGL1, TIPARP, TIPIN, TJP2, TLCD1, TLE3, TLE4, TLL2, TLR2, TLR4, TM4SF19, TM7SF2, TMCO6, TMED3, TMEM106A, TMEM109, TMEM126B, TMEM129, TMEM138, TMEM141, TMEM147, TMEM150A, TMEM154, TMEM167B, TMEM171, TMEM177, TMEM201, TMEM223, TMEM25, TMEM250, TMEM40, TMEM60, TMEM63A, TMEM69, TMEM80, TMEM97, TMIE, TNC, TNFAIP1, TNFAIP2, TNFAIP3, TNFAIP8, TNFRSF10A, TNFRSF21, TNFSF10, TNFSF9, TNIP1, TNK1, TNPO2, TNRC6B, TOM1L2, TOMM40, TOMM40L, TOMM5, TOP6BL, TOR3A, TOX2, TP53INP1, TP53INP2, TP63, TPRN, TRAF6, TRAM2, TRIB1, TRIB2, TRIB3, TRIM13, TRIM16, TRIM25, TRIM35, TRIM38, TRIM7, TRIM8, TRMT5, TRMT6, TRMT61A, TRMU, TRNP1, TSC22D1, TSC22D3, TSEN2, TSEN54, TSHZ2, TSLIG3A, TSPAN5, TSPAN9, TSR1, TSR3, TTBK2, TTC19, TTC36, TTLL3, TTPAL, TUFT1, TUSC2, TVP23C, TWIST1, TWNK, UBALD1, UBAP1, UBC, UBE2D4, UBE2E1, UBE2F, UBE2H, UBE2S, UBIAD1, UBL4A, UBN2, UBTF, UBXN7, UCK2, UFSP1, ULK1, UMPS, UNC13D, UNKL, UPP1, UQCC2, UQCC3, UQCC4, UQCR11, URB1, URB2, USP32, USP35, USP36, USP43, USP45, USP53, UST, UTP15, UTP20, UTP23, VAV3, VCL, VEGFA, VEGFC, VKORC1, VMP1, VPS18, VSIR, WBP1, WDCP, WDR1, WDR27, WDR3, WDR4, WDR44, WDR48, WDR5, WDR53, WDR77, WDR97, WEE1, WIPI2, WNT10A, WNT2B, WNT7B, WNT9A, XPA, XRCC3, XXYLT1, XYLB, YAP1, YDJC, YIF1A, YPEL2, YPEL5, YRDC, YWHAG, ZBTB10, ZBTB16, ZBTB2, ZBTB20, ZBTB24, ZBTB39, ZBTB4, ZBTB47, ZBTB48, ZBTB49, ZBTB7B, ZC3H12C, ZC3HAV1L, ZDHHC18, ZFAND5, ZFAND6, ZFHX3, ZFP36L2, ZFP41, ZFYVE21, ZIC2, ZIC5, ZMIZ1, ZMYM2, ZMYND19, ZMYND8, ZNF101, ZNF114, ZNF121, ZNF124, ZNF142, ZNF143, ZNF16, ZNF165, ZNF174, ZNF18, ZNF2, ZNF202, ZNF22, ZNF232, ZNF275, ZNF281, ZNF292, ZNF296, ZNF3, ZNF304, ZNF318, ZNF324, ZNF324B, ZNF341, ZNF35, ZNF354B, ZNF385A, ZNF395, ZNF408, ZNF416, ZNF48, ZNF485, ZNF488, ZNF526, ZNF543, ZNF550, ZNF551, ZNF574, ZNF581, ZNF584, ZNF586, ZNF587B, ZNF589, ZNF593, ZNF621, ZNF689, ZNF692, ZNF696, ZNF699, ZNF706, ZNF74, ZNF764, ZNF77, ZNF778, ZNF783, ZNF79, ZNF800, ZNF860, ZNG1E, ZNG1F, ZNHIT2, ZNRD2, ZNRF3, ZPR1, ZSCAN21, ZSCAN26, ZSCAN32, ZSWIM4
